Paper: PMC13595164
Source: Rummagene, which extracts columns of genes from supplementary tables. Genes are given as human symbols even where the study used another organism, and not in the table's order.

Column: mmc1.docx-0-S_Table_1_Sequence-Based_Reagents_Used_in_the_Study
Genes (9): PINK1, TOMM20, CGAS, MT-ND1, STING1, MAP1LC3B, IRF3, CYGB, TBK1
